Paper: PMC3427741
Gene lists read by software from the paper's tables and supplementary files (Rummagene). Names were converted to human gene symbols, whatever the organism studied; row order is not kept.

Column: v1.xml-Table_1-3_events_14
Genes (13): ACACA ACTB AFAP1L2 CDV3 DUOXA1 INPPL1 MAX PRKAR2B PTPN1 RABGAP1L SRSF5 UNC13B ZAN

Column: v1.xml-Table_1-4_events_8
Genes (8): CALM3 CELSR3 CLIP2 CNNM2 KAT6A KIF2A PRRC2C TDRP

Column: v1.xml-Table_1-5_events_6
Genes (6): CDK2AP1 CENPT MAP3K7CL SLX4 TSPAN9 VCL
